Paper: PMC4868298
Source: Rummagene, which extracts columns of genes from supplementary tables. Genes are given as human symbols even where the study used another organism, and not in the table's order.

Column: pone.0155421.s001.docx-1-Genes
Caption: focusing on variants found in a list of 283 candidate genes (Appendix A in **S1 File**)  Supplementary materials.(DOCX)  Click here for additional data file
Genes (281): ABCC9 AKAP9 KCNAB3 HCN4 PMM2 SCN3B KCNE1 CACNA2D4 COA5 KCNMA1 COX10 MRPS22 RYR2 KCNK9 KRAS CACNA1I KCNC2 KCNK16 SCN4B SCNN1D RBM20 DNAJC19 ANKRD1 ACTC1 ALMS1 BRAF KCNN4 KCNQ5 KCNJ1 SCN1A KCNN1 KCNC4 DTNA KCNK6 CNBP DMPK MYH6 PSEN2 HFE NKX2-5 CASQ2 KCNS1 CAVIN1 KCNN2 DSP SLC25A3 CRYAB KCNH6 SOS1 CACNB4 PTPN11 KCND1 KCNG4 KCNE2 MAP2K2 CACNG2 SLC25A4 SCNN1A KCNF1 GAA GLA KCNH8 PLN COQ9 DMD CACNG8 KCNG2 APOA1 MYO6 GBE1 TCAP POLG GYG1 RAF1 KCNJ5 ILK SMC1A VCP KCNC3 SCN11A NEBL KCNE4 RPS6KA3 KCNV1 CACNA1S SCNM1 TTR KCNA3 KCNK1 KCNA5 KCNS2 KCNA4 HADHB SCNN1G KCNC1 HAMP TMPO KCNK7 CACNA2D1 EYA4 NDUFS8 KCNG1 CACNA1C TBX20 BRCC3 RANGRF GJA1 KCNH1 KCNE5 CACNB2 ALG6 KCNMB1 NPPA CACNA1A CACNB1 BAG3 KCNH5 TNNC1 KCNA6 KCNH7 CACNA1E GYS1 MYOT GNAI2 MYBPC3 SLC22A5 HRAS FAH KCNIP3 AGL KCNJ3 SCN9A KCNE3 GATA4 MYL3 PKP2 TGFB3 TMEM70 CACNG1 MYL2 KCNIP1 KCNK12 NDUFS2 KCNS3 CTSA CACNA1D KCNU1 PRKAG2 DES CACNA1B JPH2 KCNK5 GPD1L HADHA KCNT2 CACNB3 KCNH4 KCNJ6 NSD1 MYLK2 KCNG3 TNNI3 TNNT2 KCNQ2 SNTA1 CACNG7 LDB3 KCNK15 CACNG3 ANK2 KCNH2 KCNJ16 CAV3 NDUFV2 GJA5 HJV LAMP2 KCND2 LAMA4 CACNA1G KCNJ9 JUP COX15 CACNG4 KCNV2 KCNIP4 KCNJ4 FGA DSG2 KCNK10 TMEM43 ACADS KCNK13 KCNB1 SCN3A KCNN3 TBX5 CPT2 CALR3 GLB1 GNPTAB EMD CDKN1C CACNG5 KCNJ15 KCNJ2 PSEN1 SCO2 NEXN MYOZ2 FXN KCNAB2 SCN8A CACNA1H KCNA10 KCND3 TPM1 AARS2 KCNJ13 LMNA TTN KCNJ10 BIN1 KCNRG SDHA MYH7 KCNA7 NAA10 PKP4 KCNK4 CACNG6 KCNH3 CHRM2 KCNMB2 SCN2A SCN4A SCN1B CACNA2D3 KCNJ11 KCNQ3 MYPN ACTN2 FKTN ACADVL PNPLA2 SCN2B KCNMB3 KCNJ8 VCL KCNQ1 KCNK3 KCNK18 MAP2K1 ACAD9 SCN7A NDUFA2 KCNQ4 DSC2 CTF1 KCNK2 KCNIP2 KCNB2 KCNJ12 SGCD SCN10A KCNJ14 SCN5A TSFM KCNA2 MLYCD CACNA2D2 FKRP KCNK17 SCNN1B KCNMB4 CACNA1F TRPM4 KCNAB1 KCNA1 KCNT1 CSRP3

Column: pone.0155421.s001.docx-2-Gene
Caption: focusing on variants found in a list of 283 candidate genes (Appendix A in **S1 File**)  Supplementary materials.(DOCX)  Click here for additional data file
Genes (136): MLYCD TRPM4 MYL3 MYH6 VCP BRAF DES DSP APOA1 JUP AGL KCNJ5 NAA10 SOS1 GYG1 RBM20 CDKN1C TNNI3 VCL DMPK AKAP9 SGCD ACTC1 KCNQ1 HRAS TMEM43 BIN1 ACADS SMC1A CPT2 CTF1 GLA GBE1 HADHB SCN1B NDUFV2 TSFM MYOT FXN LAMP2 MRPS22 FKRP SCO2 SCN4B PMM2 TTR BRCC3 MYBPC3 COQ9 SCN5A NEBL COX10 TGFB3 NDUFA2 CACNA1D HCN4 LAMA4 AARS2 ACTN2 GNPTAB SLC25A3 EYA4 PNPLA2 MYO6 RAF1 JPH2 MYLK2 PSEN1 TPM1 DSC2 TNNT2 FAH TNNC1 ACAD9 MYL2 RYR2 CACNB2 GATA4 SCN3B CALR3 NDUFS8 ILK TCAP LMNA COA5 DNAJC19 CAV3 BAG3 HFE KCNE3 GLB1 GYS1 MYOZ2 KCNJ2 PKP4 MYPN DTNA ALG6 NKX2-5 KCNJ8 SDHA SNTA1 NDUFS2 MYH7 PSEN2 TMEM70 KCNE1 CASQ2 KCNH2 GNAI2 NEXN ANK2 KCNE2 DMD TTN TBX5 ACADVL CRYAB PTPN11 COX15 PKP2 ALMS1 POLG DSG2 CACNA1C GPD1L KCNA5 EMD PRKAG2 CAVIN1 ABCC9 NPPA FGA KRAS TBX20 PLN

Column: pone.0155421.s001.docx-3-CACNA1A
Caption: focusing on variants found in a list of 283 candidate genes (Appendix A in **S1 File**)  Supplementary materials.(DOCX)  Click here for additional data file
Genes (24): CACNA1I CACNG4 CACNB4 CACNA1B KCNA10 CACNG3 CACNG7 CACNB1 CACNA2D1 CACNG8 CACNG2 CACNA2D2 CACNA1H CACNB3 CACNG6 CACNA1E CACNA2D3 CACNG5 CACNG1 CACNA2D4 CACNA1G KCNA1 CACNA1F CACNA1S

Column: pone.0155421.s001.docx-3-KCNA2
Caption: focusing on variants found in a list of 283 candidate genes (Appendix A in **S1 File**)  Supplementary materials.(DOCX)  Click here for additional data file
Genes (24): KCNAB3 KCNC2 KCND3 KCNG2 KCND1 KCNC4 KCNG4 KCNG1 KCND2 KCNB1 KCNA4 KCNC3 KCNA7 KCNF1 KCNE5 KCNC1 KCNAB1 KCNAB2 KCNA3 KCNH1 KCNB2 KCNA6 KCNE4 KCNG3

Column: pone.0155421.s001.docx-3-KCNH3
Caption: focusing on variants found in a list of 283 candidate genes (Appendix A in **S1 File**)  Supplementary materials.(DOCX)  Click here for additional data file
Genes (24): KCNJ15 KCNJ11 KCNH4 KCNJ9 KCNIP2 KCNIP1 KCNH7 KCNJ1 KCNJ12 KCNK1 KCNJ13 KCNIP4 KCNJ3 KCNJ4 KCNH5 KCNJ10 KCNK12 KCNJ14 KCNJ6 KCNH8 KCNIP3 KCNK10 KCNH6 KCNJ16

Column: pone.0155421.s001.docx-3-KCNK13
Caption: focusing on variants found in a list of 283 candidate genes (Appendix A in **S1 File**)  Supplementary materials.(DOCX)  Click here for additional data file
Genes (23): KCNK15 KCNN4 KCNN1 KCNMB1 KCNQ2 KCNN3 KCNK17 KCNK5 KCNQ4 KCNMB3 KCNK4 KCNMB2 KCNK18 KCNK6 KCNMB4 KCNK3 KCNK7 KCNK16 KCNK9 KCNK2 KCNMA1 KCNQ3 KCNN2

Column: pone.0155421.s001.docx-3-KCNQ5
Caption: focusing on variants found in a list of 283 candidate genes (Appendix A in **S1 File**)  Supplementary materials.(DOCX)  Click here for additional data file
Genes (24): KCNU1 KCNV1 SCN10A SCN7A KCNT1 SCN9A SCN2B KCNS3 KCNT2 KCNS2 KCNS1 SCN2A SCN1A SCN11A SCNM1 SCN4A SCNN1A SCNN1B SCN3A SCN8A SCNN1D KCNRG SCNN1G KCNV2
